Paper: PMC7751297
Gene lists read by software from the paper's tables and supplementary files (Rummagene). Names were converted to human gene symbols, whatever the organism studied; row order is not kept.

Column: ccid-13-973.nxml--Genes
Caption: above IRGP signature, we next performed functional annotations of the IRGPs. As shown in **Table 3**  The Gene Family Enrichment Analysis of IRGPs SignatureRGMBEGFRIFIT5/IFIT2ITGB3TLR8SIRPA/CTLA4APOBEC3ACASP6KCNJ8FANCCNLRP1CD36ACHECXCL14ING4TRIM45CNOT4CXCL10NFKBIECD1DIFI27:RSAD2:IDO1:
Genes (18): ACHE, APOBEC3A, CASP6, CD1D, CD36, CNOT4, CXCL10, CXCL14, EGFR, FANCC, ING4, ITGB3, KCNJ8, NFKBIE, NLRP1, RGMB, TLR8, TRIM45
